Paper: PMC12513006
Source: Rummagene, which extracts columns of genes from supplementary tables. Genes are given as human symbols even where the study used another organism, and not in the table's order.

Column: main.nxml-Table_1-Gene
Genes (18): TDP1 RUVBL1 ZNF326 YBX1 HNRNPH1 IFI16 ST7 FOXP3 E2F1 KLF4 PDGFRB RAD9A PDCD4 TRIM21 EGFR TP53 WDR77 SRSF1
